Paper: PMC3238930
Source: Rummagene, which extracts columns of genes from supplementary tables. Genes are given as human symbols even where the study used another organism, and not in the table's order.

Column: e-67-o3272.nxml--DA
Genes (8): C4A, C5, C6, C7, C9, PLAC8, SUPT20H, TBL1XR1
